Gene lists read by software from the paper's tables and supplementary files (Rummagene). Names were converted to human gene symbols, whatever the organism studied; row order is not kept.

Genes (8): ACSM1, MPZ, SFTA2, ZNF280B, PRKCA, ZNF566, TNR, SPRED2
Column: 11248_2024_401_MOESM3_ESM.xlsx-Table_S3-Unnamed_5

Paper: PMC11588892
